Source: Rummagene, which extracts columns of genes from supplementary tables. Genes are given as human symbols even where the study used another organism, and not in the table's order.

Genes (11): ABCC1, ALCAM, ATP1B1, ATP1B3, BCAM, BST2, CADM1, ENPEP, EPHA2, F11R, F3
Column: v1.xml--A_Subset_of_51_cell_surface_N-glycoproteins_identified_in_the_XEN-mESC_SILAC_comparison_Gene_symbol_and_SILAC_ratio_are_listed

Paper: PMC4151168
